Paper: PMC10606762
Gene lists read by software from the paper's tables and supplementary files (Rummagene). Names were converted to human gene symbols, whatever the organism studied; row order is not kept.

Column: genes-14-01906.nxml--Genetic
Caption: driver genes in NSCLC, as shown below in Figure 2, as well as in **Table 2**  Oncogenic driver genes and their drug resistance alterationsEGFREGFR S768I, L861Q and/or G719XEGFR Exon 20 Insertion MutationALKROS1NTRK1-3METRETHER2
Genes (6): MET, ERBB2, ROS1, EGFR, ALK, RET
